Paper: PMC10849551 (part 1 of 3)
Source: Rummagene, which extracts columns of genes from supplementary tables. Genes are given as human symbols even where the study used another organism, and not in the table's order.

Column: media-4.xlsx-gi-Unnamed_14
Genes (365): ABCC9, ACE, ACKR5, ACOT7, ADAMTS1, ADAMTS2, ADAMTS3, ADCY3, ADGRF5, ADGRL2, ADGRL4, ADM, ADRA2A, AGPS, AGT, AGTR1, AJM1, AKAP1, AKAP14, ANKRD6, ANXA8L1, AOX1, ARHGAP29, ARHGAP31, ARL1, ARMCX1, ASL, ASS1, ATP1A2, AXL, B3GALNT2, BAIAP3, BCL2, BCL2L11, BCL6, BDKRB2, BEST2, BICC1, C1orf116, CALCOCO1, CAPZA2, CASP1, CBLB, CCDC8, CCN2, CD163, CDC37L1, CDC42EP1, CDH19, CDH5, CEP131, CERK, CLCN6, CLDN1, CLDN3, CLDN4, COX20, CPLX2, CRIPT, CRISPLD2, CRY1, CRYBG3, CUL9, CYP2E1, DAB2, DCLK2, DDIT4, DDIT4L, DDX21, DDX5, DENND2A, DENND5A, DEPP1, DHTKD1, DIMT1, DIXDC1, DPYSL2, DSE, DUSP1, DUSP26, EIF2AK4, EIF3A, EIF3E, ELAC2, ELF2, ELL2, ENG, ENPP2, ENPP5, ERAP1, ERG, ESAM, FAIM2, FAM111A, FAM131A, FAM13C, FANCA, FBXO21, FBXO32, FGD5, FGFR1, FILIP1, FKBP5, FMNL2, FMO2, FOXF2, FRMD4B, FRMD6, FUNDC1, FZD2, FZD6, GALNT15, GBP1, GBP4, GBP5, GEM, GGPS1, GGT7, GLUL, GNB5, GOLT1B, GPHN, GPNMB, GPX3, GUCY1A1, HERC4, HIF3A, HIKESHI, HLX, HNRNPH2, HRCT1, HSD11B2, HSD17B1, HSPA2, HTRA3, IDO1, IFI35, IFIT1, IGLON5, IL6ST, INKA2, IPO4, IPPK, IRF2BP2, ITGA10, JADE2, JCAD, JUN, KANK3, KDR, KLF15, KLF9, KLRB1, KMT5A, KRABD3, LAMA5, LAMB2, LARP6, LBP, LCN2, LIFR, LIPE, LMF2, LPAR6, LPIN1, LRFN3, LRRC20, LRRC3, LRRC8C, LSM5, LURAP1L, LYVE1, MAN1C1, MAPK6, MEGF8, METTL9, MITF, MMP19, MMRN2, MORC2, MORF4L1, MTRR, MYCT1, NDRG2, NFKB1, NFKBIA, NHERF2, NISCH, NKD2, NLGN3, NMI, NODAL, NOVA1, NPNT, NPR2, NRP1, NRXN1, NT5C3A, NUB1, NUDT17, NUMBL, NUP88, NXPE2, ORC2, ORC4, OSMR, P4HA2, PACS1, PALM2AKAP2, PAPPA, PARD6G, PARP14, PARP9, PCNP, PDE1A, PDK4, PDZRN3, PEAR1, PECAM1, PEG3, PER1, PFKFB3, PGAM5, PHC1, PHF20, PIK3IP1, PIM3, PKD1, PKD2, PKM, PLAAT3, PLCL1, PLEKHM1, PLOD2, PLVAP, PNLDC1, POLR3D, PPFIBP1, PPIG, PPP1R12C, PPP1R36, PPWD1, PREX2, PRICKLE1, PROSER2, PROSER3, PSMB10, PSME1, PTBP2, RAMP2, RAP1B, RAP1GAP2, RAPGEF2, RAPGEF4, RASGEF1C, RASSF8, RDX, RELN, RESF1, RGS4, RGS5, RGS7BP, RHPN1, RIC8B, RIMS1, RNF157, RNMT, ROBO4, RPH3AL, RPL22L1, RPP30, RUSC2, S1PR1, SAMD9L, SAR1A, SAV1, SCGB3A1, SEMA3F, SEMA3G, SEMA6B, SEPTIN7, SERPINB9, SETD1A, SFXN2, SGSM3, SHC4, SIK3, SLC10A6, SLC38A2, SLC40A1, SLC43A1, SLC6A9, SLC8B1, SLCO4A1, SLCO5A1, SLFN5, SMAD4, SNCAIP, SNW1, SNX33, SOX18, SP110, SPAAR, SPRY1, SPTBN2, SRP9, SSBP2, ST6GALNAC6, STAB1, STARD8, STRBP, SUB1, SUN2, SYBU, TACC1, TAPBPL, TARBP1, TCP11L2, TEK, TENT5B, THBS1, TIE1, TIMP2, TIMP3, TMEM132E, TMEM158, TMEM43, TMOD1, TNS2, TOP3A, TP53, TRIM21, TRIM3, TRMT10C, TRPC3, TSC2, TSHZ3, TTC1, TUT4, TXNIP, TXNL1, UBA7, UBE2D1, UBE2K, UFL1, USP18, USP20, VBP1, VPS50, WSCD1, WWTR1, XAF1, XPC, XRN2, YIPF4, YME1L1, ZBTB16, ZC3H11A, ZDHHC8, ZMYND11, ZNF280D, ZNF358, ZNF451, ZNF496, ZNF598

Column: media-4.xlsx-hyp-Unnamed_14
Genes (180): ABCG2, ABHD15, ACSM5, ADIPOR2, ADM, AEBP1, AGT, AHCY, AHNAK, ALDH1A2, ATP10A, BCL2L1, BGN, BMP6, BTK, C21orf91, CCN2, CDC37L1, CDC42EP5, CDKN1A, CFAP100, CH25H, CLIC3, COL1A2, COL3A1, COLEC12, CPED1, CRABP2, CSRNP1, CSRP2, CXCL13, DCN, DDIT4, DDX19B, DNAJB4, DNAJC5G, DSE, ELF1, EMP3, ENPP4, ERRFI1, ETNPPL, EVA1A, FAABTP, FAM167A, FBLN1, FEN1, FKBP10, FKBP5, FMO2, FMO3, FMOD, FOXO4, FRMPD1, GEM, GJB2, GLUL, GOLPH3, GORASP1, GPC3, GPD1, GPR156, GPR160, HCAR1, HEPACAM, HIF3A, HPS4, HSPA2, HTRA1, ID1, IFITM2, IFNGR1, IGFBP3, IL1R1, IL20RB, ISLR, ISYNA1, ITGA10, ITGBL1, KCNJ14, KLF15, KNG1, LAMA4, LAMB2, LILRB3, LPIN1, LRRC32, LYVE1, MAFF, MAP3K8, MFAP4, MFSD11, MFSD2A, MORN3, MRO, MTMR2, NDRG1, NFATC4, NFKBIA, NFKBID, NID1, NNAT, NOTCH4, NPFFR1, NUAK2, NUDT9, NXPE2, OGDHL, OGN, OLFML3, OSR1, PAQR5, PCOLCE, PDK4, PEAR1, PEBP1, PHYHD1, PLA1A, PLA2G3, PLAC9, PLEKHF1, PNPLA2, PNPLA7, PPP1R36, PRDM6, PRELP, PRODH, PRR5, PTGDS, PTGER4, RANBP3L, RASSF4, RIN2, RIN3, RNF125, RPH3AL, SACK1D, SDC4, SDS, SERPING1, SGK1, SLC13A3, SLC13A4, SLC22A8, SLC26A7, SLC2A1, SLC2A5, SLC30A2, SLC38A2, SLC3A2, SLC47A1, SLC6A13, SLC6A20, SLFN5, SMOX, SNX33, SQSTM1, SRGN, SRPX2, STAB1, SULT1A1, SUN2, TBX18, TCAP, TEKT4, TGFBI, TINAGL1, TMEM140, TMEM268, TNMD, TP53BP2, TP53INP2, TRPV3, TSC22D3, UHRF1, USP54, WDR86, XDH, ZFP36, ZNF488

Column: media-4.xlsx-hyp-sig
Genes (267): ABCB11, ABCB7, ABCG2, ABHD15, ACOX2, ACSM5, ADAM17, ADAM20, ADH1A, ADIPOR2, ADM, AEBP1, AGT, AHCY, AHNAK, AHSG, ALB, ALDH1A2, ALDOB, ALS2CL, AMBP, ANG, ANKRD44, APOA2, APOA4, APOB, APOH, AQP4, ATP10A, BCL2L1, BGN, BHMT, BMP6, BTBD17, BTK, C21orf91, CCN2, CDC37L1, CDC42EP5, CDKN1A, CFAP100, CFI, CH25H, CLIC3, CMTM3, COL1A2, COL3A1, COLEC12, CPED1, CRABP2, CREB5, CSRNP1, CSRP2, CXCL13, CYP2E1, CYP4B1, DCN, DDIT4, DDX19B, DNAJB4, DNAJC5G, DNASE1, DSE, EDNRB, EGFL8, EIF2D, ELF1, EMP3, ENPP4, ERBB2, ERCC6L2, ERRFI1, ETNPPL, EVA1A, F12, F2, FAABTP, FAM167A, FBLN1, FEN1, FGB, FGF1, FGF11, FKBP10, FKBP5, FMO2, FMO3, FMO5, FMOD, FOXO4, FRMPD1, GC, GEM, GJB2, GLUL, GOLPH3, GORASP1, GPC3, GPD1, GPR156, GPR160, GPR37L1, GSTA1, HAL, HAMP, HCAR1, HEPACAM, HIF3A, HP, HPS4, HPX, HSPA2, HTRA1, ID1, IFITM2, IFNGR1, IGFBP3, IL1R1, IL20RB, IL5, INMT, ISLR, ISYNA1, ITGA10, ITGBL1, ITIH1, ITIH2, ITM2A, KCNJ14, KLF15, KNG1, LAMA4, LAMB2, LILRB3, LPIN1, LRRC32, LYVE1, LZIC, MAFF, MAN2C1, MAP3K8, MCM2, METRN, MFAP4, MFSD11, MFSD2A, MMAA, MORN3, MRO, MTARC1, MTHFSD, MTMR2, NDRG1, NFATC4, NFKBIA, NFKBID, NID1, NIPAL2, NNAT, NOTCH4, NPFFR1, NUAK2, NUDT9, NXPE2, OGDHL, OGN, OLFML3, OSR1, PAQR5, PCK1, PCOLCE, PCYT1B, PDK4, PEAR1, PEBP1, PHKB, PHLDB1, PHYHD1, PIGG, PLA1A, PLA2G3, PLAC9, PLEKHF1, PLSCR4, PLXNB3, PNPLA2, PNPLA7, PPP1R36, PRDM6, PRELP, PRODH, PRR35, PRR5, PTGDS, PTGER4, RANBP3L, RASSF4, RDH5, RGN, RIN2, RIN3, RNF125, RPH3AL, SACK1D, SCRN3, SDC4, SDS, SERPINA6, SERPINC1, SERPIND1, SERPINF2, SERPING1, SGK1, SHMT1, SLC13A3, SLC13A4, SLC22A8, SLC26A7, SLC27A2, SLC2A1, SLC2A10, SLC2A5, SLC30A2, SLC38A2, SLC38A3, SLC38A4, SLC3A2, SLC47A1, SLC6A13, SLC6A20, SLFN5, SMOX, SNX33, SPOCK3, SQSTM1, SRGN, SRPK3, SRPX2, STAB1, STARD9, SULT1A1, SUN2, TBX18, TCAP, TEKT4, TGFBI, TINAGL1, TJAP1, TMEM140, TMEM141, TMEM268, TMLHE, TNMD, TP53BP2, TP53INP2, TRPV3, TSC22D3, TSPAN15, TTC12, UHRF1, UROS, USP54, VEGFA, WDR86, XDH, ZFP36, ZNF488

Column: media-4.xlsx-liv-Unnamed_14
Genes (1059): AAAS, AASS, ABAT, ABCB4, ABCC1, ABCC3, ABCC5, ABCE1, ABCG1, ABHD1, ABI3, ABR, ACAA2, ACADL, ACADSB, ACADVL, ACAP1, ACAT2, ACE, ACMSD, ACOT2, ACP5, ACSM3, ACTR3, ACY1, ADAM10, ADAM17, ADAM19, ADAM33, ADCY3, ADCY7, ADM2, ADPGK, AEBP1, AFAP1L2, AGBL5, AGK, AGPAT3, AGTRAP, AHCY, AIDA, AIF1, AKNA, AKR1B1, ALB, ALDH1L2, ALG3, ALKBH6, ALOX5, ALPK1, AMIGO2, AMPD3, ANGPT2, ANGPTL4, ANKRD13D, ANXA1, ANXA2, ANXA6, ANXA8L1, AP1G2, AP1S2, AP5Z1, APBB1IP, APOA4, APOBR, APOF, APOH, APOL3, AQP9, ARHGAP25, ARHGAP27, ARHGAP30, ARHGAP4, ARHGAP9, ARHGDIB, ARHGEF2, ARHGEF6, ARL11, ARL2BP, ARL4C, ARPC1B, ARPC2, ARPC4, ARRB2, ARSG, ART1, ASL, ASPG, ASTL, ATG7, ATOX1, ATP10A, ATP2A3, ATP5IF1, ATP6V0D2, ATP8B2, ATRNL1, AXL, AZGP1, B2M, BANK1, BATF2, BCAS2, BCKDHA, BCKDHB, BICC1, BICDL1, BIN1, BIRC3, BTK, BTNL2, C19orf38, C1D, C1QC, C5AR1, C7, CALHM2, CALHM5, CALHM6, CAMKK1, CAP1, CAPG, CAPNS1, CAPZA1, CARD11, CARD9, CARMIL2, CASD1, CASP12, CAV1, CBS, CBX2, CBX4, CC2D2A, CCDC125, CCDC80, CCDC85A, CCDC88B, CCDC88C, CCL19, CCL5, CCNB1, CCND2, CCR2, CCR7, CD109, CD180, CD22, CD37, CD38, CD40, CD44, CD48, CD53, CD5L, CD6, CD68, CD7, CD74, CD79A, CD83, CD84, CD86, CD8A, CD9, CDC20, CDC23, CDC25B, CDC42, CDC42SE2, CDCA3, CDKL3, CDO1, CETP, CFAP100, CFL1, CFP, CGREF1, CHEK2, CHI3L1, CHMP4B, CHMP4C, CHST12, CHST2, CHSY1, CIAO1, CIDEC, CKAP2, CKAP4, CLCN2, CLEC10A, CLEC4A, CLEC9A, CLIP2, CLNS1A, CMKLR1, CMPK1, CMTM3, CMTM6, CMTM7, CNN2, COL12A1, COL1A1, COL1A2, COL20A1, COL6A3, COQ7, CORO1A, CORO7, COTL1, COX4I1, COX7A1, CPB2, CPS1, CREB3, CREB3L1, CRIP1, CRLF2, CRYBG2, CRYGS, CSNK1G2, CSPP1, CSRP1, CST3, CSTF2, CTBP2, CTH, CTSH, CTSK, CTSS, CTSW, CXCL10, CXCL11, CXCL13, CXCL16, CXCL9, CYB5A, CYBA, CYBB, CYBC1, CYBRD1, CYFIP2, CYGB, CYP26A1, CYP27A1, CYP2S1, CYSLTR2, CYTH4, CYTIP, DAPP1, DBNDD2, DBNL, DBT, DCXR, DECR1, DENND1C, DENND4B, DERL1, DGKA, DHX34, DLD, DMGDH, DMXL2, DNPEP, DOC2A, DOCK10, DOCK11, DOCK2, DOCK5, DOK1, DOK2, DOK3, DPYSL3, DRAM1, DSE, DTD1, EBP, ECH1, ECI1, ECI2, ECSCR, EEF1AKMT1, EFEMP2, EFHD2, EHBP1L1, EHD4, EHHADH, ELF4, ELOVL2, ELP2, EMC7, EMP3, ENPP5, ENPP6, ENTPD1, EPB41L2, EPB41L5, EPHB6, ERAP1, ERGIC2, ESPL1, ESRP2, ETFDH, ETNK2, ETNPPL, ETS1, EVI2B, EVI5, EVL, EZR, F12, FABP7, FAH, FAM111A, FAM114A1, FAM151A, FAM222A, FAM43A, FAM50B, FAM53B, FAM78A, FAM89A, FANCA, FANCG, FANCL, FAR1, FBLN1, FBN1, FBXO6, FBXO9, FCER1G, FCHSD2, FDX1, FERMT3, FGD2, FGD3, FGF21, FGL2, FGR, FHL1, FHL2, FILIP1L, FKBP15, FLI1, FLNA, FLT3LG, FMNL1, FMNL3, FMO3, FN3K, FNBP1, FPGS, FPR1, FREM1, FTSJ1, FUT8, FYB1, FYN, FYRD1, GABBR1, GALNT14, GAR1, GAREM2, GATA2, GBP1, GBP5, GBP6, GCDH, GCH1, GCKR, GCNT2, GGA2, GGACT, GGTA1, GHITM, GINS4, GLB1, GLP2R, GLS, GLT8D1, GM2A, GMFG, GMIP, GNAI2, GNAS, GNB4, GNE, GNGT2, GNMT, GNPTAB, GNPTG, GPAA1, GPR137B, GPR141, GPR155, GPR160, GPR35, GPX1, GPX8, GRB7, GRK3, GRK7, GRTP1, GSDMD, GSS, GSTK1, GSTT2, GTF3C4, GZMB, HACD4, HADHA, HADHB, HAGH, HASPIN, HAVCR2, HCK, HCLS1, HDAC1, HDAC7, HDAC9, HDDC2, HELB, HFE, HIVEP2, HIVEP3, HK1, HK3, HMGA1, HMGB2, HMGB3, HMGCS2, HMGN3, HOGA1, HPD, HPSE, HSBP1L1, HSD3B7, HSDL2, ICAM1, ICAM2, IDH2, IFI27L2, IFI30, IFI44, IFI44L, IFIT3, IFITM1, IGFBP5, IKBKE, IKBKG, IKZF1, IL10RA, IL16, IL17RA, IL18, IL1RAP, IL1RN, IL2RG, IL4I1, IMMT, INCA1, INPP5D, INSC, INSIG2, INTS14, INTS2, IP6K2, IQGAP1, IRF1, IRF5, IRF8, IRGM, ITGA4, ITGB2, ITGB7, ITPR3, ITPRIPL1, ITPRIPL2, IZUMO4, JAG1, JCHAIN, KCTD12, KEAP1, KEL, KIF12, KIT, KLHL42, KLHL7, KMO, KNL1, KNSTRN, LAG3, LAIR1, LAMB1, LAPTM5, LARS1, LAT, LBH, LCAT, LCP1, LCP2, LDLRAP1, LEPROT, LEPROTL1, LFNG, LGALS3BP, LGALS9, LILRA6, LILRB3, LIMD2, LONP1, LONP2, LOXL1, LOXL3, LPCAT1, LPCAT2, LPCAT4, LPXN, LRCH1, LRRC31, LRRC58, LRRC8C, LRRK1, LRRK2, LRRN1, LRTOMT, LSM6, LSP1, LTB, LUC7L2, LY6E, LY86, LYN, MAB21L3, MACROD1, MACROH2A1, MAEA, MAF, MAN1C1, MANBAL, MANSC1, MAP1LC3A, MAP2K2, MAP3K1, MAP3K20, MAP4K1, MAP4K4, MAPK1IP1L, MAPRE2, MARCHF9, MARCKS, MARCO, MAT1A, MATCAP2, MBD1, MBTD1, MCCC2, MCM2, MCM3, MCM4, MCM5, MCM6, MCUB, MDH1, ME2, MED20, MED24, MEF2C, MEFV, MEGF11, MERTK, MEST, METRNL, MFSD12, MIA2, MICAL1, MILR1, MIMS1, MITD1, MKI67, MLKL, MMADHC, MMD, MMP2, MMP25, MMS19, MOCS2, MOCS3, MPDU1, MPEG1, MPND, MPP1, MR1, MRC2, MRPL50, MSN, MST1R, MTMR7, MVP, MYLIP, MYO15B, MYO1F, MYO1G, MYO7A, MYO9A, MYO9B, MYOF, NAA60, NANP, NAT2, NBEAL2, NCAPD2, NCAPD3, NCAPG2, NCF1, NCF2, NCF4, NCK2, NCKAP1L, NCOA7, NDFIP2, NDRG1, NDRG2, NDUFA5, NDUFS2, NDUFV1, NECAP2, NES, NFAM1, NFKB1, NFKB2, NFKBIE, NFYA, NHP2, NIN, NINJ1, NINJ2, NIPA2, NIPSNAP1, NLRC4, NLRC5, NLRP3, NPL, NRP2, NRROS, NUAK2, NUB1, NUDT15, OAT, ORAI2, ORAI3, OSBPL5, OSBPL9, OXA1L, OXCT1, P2RX7, P2RY14, P3H3, PAH, PAK1, PALLD, PAQR7, PARP3, PARP8, PBX1, PDE1B, PDGFRB, PDHB, PDK2, PDLIM2, PDLIM4, PDP2, PEA15, PEDS1, PERP, PES1, PEX11A, PEX16, PEX19, PFKP, PGM2, PHYH, PIEZO1, PIK3CD, PIK3CG, PIK3R5, PIK3R6, PILRB, PIP4K2A, PKM, PLA2G4A, PLA2G7, PLAC8, PLAGL2, PLAU, PLCB2, PLCG2, PLD3, PLD4, PLEK, PLEKHA2, PLEKHN1, PLEKHO2, PLIN2, PLIN4, PLSCR2, PLXNC1, PLXND1, PNPLA7, POC1A, PODN, POFUT4, POLD3, POLDIP3, POLE, PON1, POSTN, POU2F1, PPARA, PPM1K, PPP1R16B, PPP1R18, PPP1R3E, PPP1R9B, PRAG1, PRCP, PRDM1, PRDX3, PRELID1, PREX1, PRIMPOL, PRKAG2, PRKCB, PRKCD, PRODH, PRODH2, PRRX1, PSAP, PSD4, PSMB10, PSMB8, PSMB9, PSME1, PTAFR, PTGER1, PTGER4, PTGFRN, PTGR1, PTGR2, PTK2B, PTN, PTPRC, PTPRD, PTPRE, PTPRG, PWWP3A, PXMP4, PYCARD, PYGB, RAB8B, RAC2, RAC3, RAD54L2, RALGDS, RALGPS2, RAP2B, RARS1, RASA3, RASGRP2, RASGRP3, RASGRP4, RASSF2, RASSF4, RBM43, RBMS2, RCL1, RCSD1, RELL1, RETSAT, RFTN1, RFX5, RGMA, RGS18, RGS19, RHOD, RHOF, RILP, RIPK2, RIPOR2, RNASE6, RNASEH2B, RNASEL, RND3, RNF114, RNF157, RNF19B, RORC, RP2, RPA3, RRM1, RRM2, RUBCNL, RUVBL2, S100A10, S100A11, S100A4, SAA1, SAMD9, SAMD9L, SAMHD1, SAP25, SASH3, SBNO2, SCN11A, SCPEP1, SDCBP, SDHA, SDHB, SEL1L3, SELL, SELPLG, SEMA4A, SEMA4D, SEPHS2, SEPTIN3, SEPTIN6, SEPTIN8, SERPINB9, SERPIND1, SERPINE2, SERPINH1, SESN1, SFXN2, SFXN3, SGCE, SH2B1, SH3BGRL, SH3BP1, SH3BP2, SH3KBP1, SHKBP1, SIGLEC12, SIKE1, SIN3B, SINHCAF, SIPA1, SIRPA, SIRT3, SLA, SLAMF9, SLC11A1, SLC13A5, SLC15A3, SLC16A10, SLC16A13, SLC24A3, SLC25A17, SLC25A24, SLC25A26, SLC25A4, SLC27A2, SLC29A3, SLC2A6, SLC30A4, SLC35F6, SLC37A2, SLC37A4, SLC39A1, SLC39A10, SLC43A1, SLC43A2, SLC44A2, SLC46A3, SLC4A3, SLC6A13, SLC6A6, SLC75A1, SLC7A2, SLC7A7, SLC7A8, SLFN13, SMPDL3B, SMYD5, SNRNP25, SNRNP40, SNX1, SNX20, SNX21, SOCS1, SOX4, SP140, SPDL1, SPECC1, SPHK2, SPI1, SPIB, SPICE1, SPINT2, SRGN, SSBP2, SSBP4, ST14, ST6GALNAC6, ST7, STARD13, STAT1, STING1, STK39, STX11, STXBP1, SULT1A1, SURF1, SYDE1, SYK, SYNE2, SYNRG, SYTL1, SYTL2, TACC3, TAF2, TAGLN, TAGLN2, TANGO2, TAP1, TAP2, TAPBP, TBC1D10C, TBC1D9, TCEA2, TCF19, TCF7, TCIRG1, TCTN1, TCTN3, TDO2, TEX264, TFEC, TFPI2, TFRC, TGFB1, TGFBR2, TGM1, TGM2, THEMIS2, THY1, TICAM2, TIMD4, TIMP1, TIPE2, TK1, TLE3, TLR4, TLR5, TLR6, TLR7, TLR8, TLR9, TM7SF2, TMC6, TMC8, TMEM119, TMEM132A, TMEM14C, TMEM176A, TMEM176B, TMEM51, TMSB10, TMSB4X, TMX3, TNC, TNFAIP2, TNFAIP8, TNFRSF14, TNFRSF1B, TNFSF13, TNIK, TNNI3, TNS3, TNXB, TOP2A, TOR3A, TOR4A, TP53I11, TPM3, TPST1, TPX2, TRAF3IP3, TRAF5, TRB, TREML4, TRERF1, TRIM24, TRIM35, TRIM6, TRIM65, TRMU, TRPM2, TRPM4, TRPV2, TSC22D3, TSPAN6, TSPAN8, TSPO, TTC5, TTLL12, TTPA, TWF2, TWNK, TXNDC12, TXNL4A, TYROBP, UBASH3B, UBE2V1, UBXN8, UCP2, UGGT2, ULBP1, UNC119, UNC13D, UNC93B1, UPB1, UPK3B, UQCC5, USP18, VAMP3, VASP, VAV1, VCAM1, VIM, VNN1, VPS36, VPS50, VSIR, VWA8, WARS1, WAS, WDFY4, WLS, WNK3, WNK4, WNT4, XDH, YIF1A, YJU2B, ZBP1, ZC3H6, ZCCHC18, ZDHHC18, ZEB2, ZMYND15, ZNF160, ZNF467, ZNF519, ZNF521, ZNF541, ZNF709, ZNF710, ZNF91, ZSWIM6

Column: media-4.xlsx-outlier_cca1_2_genes-glut
Genes (1228): A1BG, A3GALT2, AADAC, AADAT, ABCB11, ABCB4, ABCC2, ABCC8, ABCG4, ABCG5, ABCG8, ABHD14B, ACAD11, ACE2, ACMSD, ACOT12, ACOX2, ACSBG1, ACSL6, ACSM1, ACSM5, ACTL6B, ADAM11, ADAM22, ADAM23, ADAMDEC1, ADCY1, ADCY2, ADCY8, ADCYAP1, ADCYAP1R1, ADD2, ADGRB1, ADGRB3, ADGRG7, ADH4, ADH6, ADORA1, ADTRP, AFMID, AGAP2, AGMAT, AGMO, AGR2, AGT, AGXT, AGXT2, AHI1, AHSG, AIFM3, AJAP1, AJM1, AK4, AK5, AKAP6, AKR1B10, AKR1D1, AKR7A3, ALB, ALDH1B1, ALDH8A1, ALDOB, ALDOC, ALPI, AMBP, AMDHD1, AMER2, AMPH, ANG, ANGPTL3, ANK1, ANK2, ANKRD13D, ANKRD34B, ANKS1B, ANKS4B, ANO3, ANPEP, ANXA13, ANXA8L1, AOC1, AP1M2, AP3B2, APBA1, APBA2, APBB1, APC2, APCS, APLP1, APOA2, APOA4, APOA5, APOB, APOC1, APOC2, APOC3, APOD, APOH, APOL3, APOM, AQP4, AQP7, AQP8, AQP9, ARG2, ARHGAP20, ARHGAP44, ARHGEF4, ARHGEF9, ARMCX2, ARPP21, ASAH2, ASGR1, ASGR2, ASIC1, ASIC2, ASIC4, ASL, ASPDH, ASPG, ASPHD1, ASPHD2, ASPNAT, ASS1, ATP10B, ATP13A4, ATP13A5, ATP1A2, ATP1A3, ATP1B2, ATP2B2, ATP2B3, ATP6V0E2, AZGP1, B3GAT1, B3GNT3, B4GALNT4, B4GALT2, BCAN, BCAT1, BCL11A, BCO1, BEGAIN, BEND6, BEST4, BHMT, BHMT2, BMERB1, BRINP1, BRINP3, BRSK1, BRSK2, BSN, BTN3A3, BTNL2, C1QL3, C1QTNF4, C4BPA, C4BPB, C5, C8A, C8G, C9, CA10, CA11, CA3, CA5A, CA9, CABP1, CABP7, CACNA1A, CACNA1B, CACNA1E, CACNA1G, CACNA2D2, CACNA2D3, CACNB3, CACNB4, CACNG2, CACNG3, CACNG7, CACNG8, CADM2, CADM3, CADPS, CALB2, CALN1, CALY, CAMK1G, CAMK2A, CAMK2B, CAMK4, CAMKK1, CAMKV, CAMTA1, CARMIL2, CARMIL3, CASKIN1, CASZ1, CBARP, CBLN1, CBLN4, CBS, CCDC136, CCL16, CCL24, CCL28, CCNB2, CD1D, CD36, CDA, CDC50B, CDH1, CDH17, CDH18, CDH2, CDH20, CDH22, CDH7, CDH8, CDHR2, CDHR5, CDK5R1, CDK5R2, CDX2, CEACAM1, CELF3, CELF4, CELF5, CELSR3, CEND1, CERS1, CFI, CGAS, CHD5, CHGA, CHGB, CHL1, CHN1, CHRNA4, CHRNB2, CHST1, CHST10, CIDEC, CLCA1, CLCN4, CLDN11, CLDN15, CLDN2, CLDN3, CLDN7, CLIC5, CLIP3, CLRN3, CLSTN2, CLSTN3, CLVS2, CMTM5, CNKSR1, CNKSR2, CNN1, CNNM1, CNR1, CNTFR, CNTN1, CNTN2, CNTN4, CNTN6, CNTNAP1, CNTNAP4, COL18A1, CORO2B, CP, CPB2, CPLX1, CPLX2, CPN1, CPNE5, CPNE6, CPNE7, CPNE9, CPS1, CPT1C, CREB3L3, CRHR1, CRIP1, CRMP1, CRP, CSDC2, CSMD3, CSPG5, CSRNP3, CTH, CTNNA2, CTNND2, CTSC, CX3CL1, CYP1A1, CYP1A2, CYP26A1, CYP2E1, CYP46A1, CYP4B1, CYP7A1, CYP8B1, CYTIP, DAGLA, DCLK1, DDX25, DES, DGKB, DGKG, DHRS4, DHTKD1, DIO1, DIRAS1, DIRAS2, DISP2, DISP3, DLG2, DLG4, DLGAP1, DLGAP3, DMBT1, DMGDH, DMTN, DNAJC22, DNAJC6, DNASE1L3, DNM1, DOC2B, DOCK3, DPEP1, DPF1, DPM2, DPP4, DPT, DPYS, DPYSL4, DPYSL5, DRP2, DSCAML1, DSP, DTNA, DUSP26, DYNC1I1, DZANK1, EDIL3, EFR3B, ELAVL2, ELAVL3, ELAVL4, ELFN2, ELMOD1, ELOVL2, ELOVL4, ENHO, ENO2, ENPEP, ENPP7, ENTPD8, EPCAM, EPDR1, EPHA10, EPHA8, EPHB1, EPHB6, EPHX2, EPS8L3, ERMN, ERN2, ESRP1, ESRP2, ETNK2, ETNPPL, EXTL1, F10, F11, F12, F13B, F2, F2RL1, F5, F7, F9, FABP1, FABP2, FABP6, FABP7, FADS6, FAH, FAIM2, FAM107A, FAM131B, FAM135B, FAM163B, FAM171B, FAM181B, FAM3B, FAM3D, FAT3, FBLL1, FBP1, FBXL16, FBXO2, FBXO41, FBXO44, FCGBP, FETUB, FGA, FGB, FGF14, FGFR4, FGG, FGL1, FJX1, FMN2, FMO1, FMO3, FMO4, FMO5, FNDC5, FRMPD1, FRMPD3, FRMPD4, FRRS1L, FSD1, FSTL5, FTCD, FXYD7, GABBR1, GABBR2, GABRA1, GABRA2, GABRA3, GABRA4, GABRA5, GABRA6, GABRB1, GABRB2, GABRB3, GABRD, GABRG1, GABRG2, GAD1, GAD2, GAL3ST2, GAL3ST3, GALNT16, GALNT17, GALNT9, GAP43, GARNL3, GAS7, GATA4, GATA5, GC, GCG, GCGR, GCH1, GCNT3, GDAP1, GDAP1L1, GDF1, GFAP, GGT6, GGT7, GIMD1, GIPC2, GJB1, GLDC, GLOD5, GLRB, GLYAT, GLYCTK, GNAO1, GNG13, GNG3, GNMT, GOLGA7B, GOLT1A, GP1BB, GPA33, GPLD1, GPM6A, GPM6B, GPR12, GPR162, GPR37, GPR37L1, GPR85, GPRASP2, GPRC5A, GPRC5B, GPRIN1, GPSM1, GRIA1, GRIA2, GRIA3, GRIA4, GRID2, GRIK1, GRIK2, GRIK3, GRIK4, GRIK5, GRIN1, GRIN2A, GRIN2B, GRM1, GRM2, GRM3, GRM4, GRM5, GRM7, GRM8, GSTA1, GSTA3, GUCA2A, GUCA2B, GUCY2C, HAAO, HABP2, HAL, HAMP, HAO1, HAO2, HAP1, HAPLN2, HCN1, HCN2, HECW1, HEPACAM, HGD, HGFAC, HHLA2, HJV, HKDC1, HMGCS2, HNF1A, HNF1B, HNF4A, HNF4G, HOGA1, HP, HPCAL4, HPD, HPGD, HPN, HPX, HRG, HRH3, HS3ST4, HSD11B1, HSD17B13, HSD17B2, HSD17B6, HSD3B1, HTR2C, HTR5A, HYDIN, IDO2, IGF1, IGF2BP2, IGFALS, IGFBP1, IGLON5, IGSF1, IGSF21, IGSF5, IGSF9, IGSF9B, IHH, IL22RA1, INAVA, INHBC, INHBE, INMT, INSYN1, IQSEC3, IRF6, ISLR2, ISX, ITIH1, ITIH2, ITIH4, IYD, JAKMIP2, JAKMIP3, JCHAIN, JPH1, JPH3, JPH4, KCNA1, KCNA2, KCNA3, KCNA6, KCNAB1, KCNAB2, KCNAB3, KCNC1, KCNC2, KCNC3, KCNC4, KCND2, KCND3, KCNH2, KCNH3, KCNJ11, KCNJ3, KCNJ9, KCNK9, KCNMA1, KCNN2, KCNQ2, KCNQ3, KCNV1, KCTD4, KIAA0408, KIF3C, KIF5A, KIF5C, KIRREL3, KLF4, KLF5, KLHL34, KMO, KNDC1, KRT18, KRT19, KRT20, KRT222, KRT8, KYNU, L1CAM, LAD1, LAMP3, LAMP5, LARP6, LCAT, LCT, LEAP2, LGALS2, LGALS4, LGI1, LGI2, LGI3, LGI4, LHFPL4, LINGO1, LINGO3, LIPC, LIPH, LMTK1, LMTK3, LONRF2, LPO, LRCH2, LRFN1, LRFN5, LRRC4, LRRC4B, LRRC4C, LRRC7, LRRC73, LRRN1, LRRN2, LRRTM1, LRRTM2, LRRTM3, LRRTM4, LSAMP, MAG, MAGEE1, MAGEE2, MAGI2, MALL, MANEAL, MAOB, MAP1A, MAP1B, MAP2, MAP6, MAP6D1, MAP7D2, MAPK8IP2, MAST1, MAT1A, MBL2, MBP, MED12L, MEGF10, MEP1A, MEP1B, MGAM, MGAT5B, MIGA1, MINAR2, MISP, MKI67, MLC1, MLIP, MLLT11, MMD2, MMP7, MOBP, MOG, MOGAT3, MPP3, MPPED1, MS4A10, MS4A12, MS4A18, MS4A8, MST1R, MT3, MTARC1, MTCL1, MTCL3, MTTP, MTUS2, MUC2, MYB, MYO3B, MYO7B, MYPOP, MYRFL, MYT1, MYT1L, MYZAP, NAALADL1, NACAD, NAGS, NALCN, NAP1L2, NAPB, NBEA, NCAM1, NCAM2, NCAN, NCS1, NDRG4, NDST3, NECAB1, NECAB2, NEFH, NEFL, NEFM, NELL2, NETO1, NEURL1, NEURL3, NEUROD1, NEUROD6, NFASC, NKX6-2, NLGN1, NLGN3, NLRP6, NMNAT2, NOVA1, NPC1L1, NPTX1, NPTXR, NR0B2, NR1H4, NR1I2, NR5A2, NRCAM, NRG3, NRGN, NRIP3, NRN1, NRSN1, NRSN2, NRXN1, NRXN3, NSG1, NSG2, NTM, NTRK2, NTRK3, NTSR2, NUDT10, NXPH1, NXPH3, OGDHL, OLFM1, OLFM2, OLFM3, OLFM4, OLIG1, OLIG2, OMG, ONECUT1, OPALIN, OPCML, OPRL1, ORM1, OSBP2, OSGIN1, OSR2, OTC, OTUD7A, P4HTM, PACSIN1, PAH, PAK3, PAK5, PANX2, PAQR8, PBLD, PCBD1, PCDH10, PCDH20, PCDH7, PCDH9, PCDHAC2, PCDHGB1, PCK1, PCNX2, PCSK2, PCSK6, PCSK9, PCYT1B, PDIA5, PDZD4, PDZD7, PDZK1, PEMT, PERP, PEX5L, PFKFB1, PFN2, PGLYRP2, PHACTR1, PHACTR3, PHF24, PHKG1, PHYHIP, PHYHIPL, PIANP, PIGR, PIPOX, PITPNM3, PKLR, PLA2G12B, PLAC8, PLB1, PLCD4, PLCH2, PLEKHG6, PLG, PLP1, PLPPR2, PLPPR4, PLSCR1, PLXNA3, PLXNB3, PMP22, PNCK, PNLIPRP2, PNMA8B, PNPLA3, PODXL2, POF1B, PON1, PON3, PPFIA2, PPFIA3, PPFIA4, PPP1R14D, PPP1R17, PPP1R3G, PPP1R9A, PPP2R2B, PPP2R2C, PRAP1, PRDM8, PRKAR1B, PRKCB, PRKCG, PRLR, PRMT8, PROC, PRODH2, PROZ, PRR15, PRR18, PRR36, PRRT1, PRRT2, PRRT3, PRSS27, PSD2, PTGDS, PTK6, PTPN5, PTPRH, PTPRN, PTPRN2, PTPRT, PTPRZ1, PVALB, PYCARD, PZP, QPRT, RAB33A, RAB3A, RAB3C, RALYL, RASD2, RASEF, RASGRF1, RBFOX1, RBFOX3, RBM47, RBP2, RBP4, RDH16, REEP2, REG4, RELL2, RGN, RGS17, RGS20, RGS7, RGS7BP, RGS8, RIMBP2, RIMS1, RIMS2, RIMS3, RNF112, RNF182, ROS1, RPH3A, RPS6KL1, RTN1, RTN2, RTN4R, RTP3, RUNDC3A, RYR2, S100B, SAA4, SACK1E, SACS, SALL1, SALL2, SAMD14, SARDH, SCG2, SCG3, SCG5, SCGB1A1, SCIN, SCN1A, SCN2A, SCN2B, SCN3A, SCN4B, SCN8A, SCRG1, SCRN1, SDCBP2, SDS, SEC14L3, SEC16B, SEMA3B, SEPTIN3, SEPTIN5, SERPINA11, SERPINA4, SERPINA6, SERPINA7, SERPINC1, SERPIND1, SERPINF2, SEZ6, SEZ6L, SEZ6L2, SFTPB, SFTPC, SFTPD, SGIP1, SGTB, SH2D4A, SH3GL2, SH3GL3, SHANK1, SHC3, SHF, SHISA4, SHISA6, SHISA8, SHMT1, SI, SLC10A1, SLC12A5, SLC13A4, SLC15A1, SLC17A1, SLC17A2, SLC17A4, SLC17A6, SLC17A7, SLC18A1, SLC1A2, SLC1A3, SLC1A6, SLC22A1, SLC22A17, SLC22A2, SLC23A1, SLC24A2, SLC25A18, SLC25A47, SLC26A1, SLC26A3, SLC27A2, SLC27A5, SLC29A4, SLC2A2, SLC2A3, SLC2A9, SLC32A1, SLC38A3, SLC38A4, SLC39A12, SLC39A5, SLC44A4, SLC45A1, SLC47A1, SLC4A10, SLC5A1, SLC5A4, SLC67A1, SLC6A1, SLC6A11, SLC6A13, SLC6A14, SLC6A15, SLC6A17, SLC6A19, SLC7A14, SLC7A2, SLC8A2, SLC8A3, SLC9A5, SLCO1C1, SLIT1, SLITRK1, SLITRK2, SLITRK3, SLITRK5, SLURP2, SMLR1, SNAP25, SNAP91, SNCA, SNCB, SNPH, SNURF, SOAT2, SORCS3, SOX10, SOX2, SOX8, SPARCL1, SPHKAP, SPINT1, SPMAP2L, SPOCK1, SPOCK2, SPOCK3, SPP2, SPRN, SPTB, SPTBN2, SPTBN4, SRCIN1, SRD5A2, SRGAP3, SRPK3, SRRM3, SRRM4, ST14, ST18, STAC2, STK32C, STMN2, STMN3, STMN4, STRIP2, STXBP1, STXBP5L, STYK1, SULT1B1, SULT2A1, SULT4A1, SUN3, SUSD4, SV2A, SV2B, SVOP, SYBU, SYN1, SYN2, SYNPR, SYP, SYT1, SYT11, SYT12, SYT13, SYT4, SYT5, SYT6, SYT7, TAGLN3, TAT, TCEA3, TCEAL3, TCEAL5, TCERG1L, TDO2, TDRKH, TENM2, TF, TFF3, THRSP, THSD7B, THY1, TIAM1, TLCD2, TLCD3B, TM4SF20, TM4SF4, TM4SF5, TMC4, TMCC2, TMEFF1, TMEFF2, TMEM130, TMEM132A, TMEM145, TMEM150B, TMEM151B, TMEM179, TMEM236, TMEM25, TMEM271, TMEM35A, TMEM45B, TMEM59L, TMEM63C, TMEM79, TMEM82, TMIGD1, TMOD2, TMPRSS15, TMPRSS6, TNK1, TNR, TPPP, TREH, TRHDE, TRIM31, TRIM38, TRIM46, TRIM9, TRNP1, TRPM3, TSPAN8, TSPOAP1, TSPYL4, TTBK1, TTC22, TTC36, TTLL7, TTPA, TTR, TTYH1, TUB, TUBAL3, UBE2QL1, UCHL1, UGT1A9, UGT2A3, UGT2B17, UGT2B7, UGT3A2, ULBP1, UNC13A, UNC13C, UNC5D, UNC79, UNC80, UNC93A, UPB1, UPP2, URAD, UROC1, USP29, VAMP1, VGF, VIL1, VSNL1, VSTM2B, VSTM2L, VTN, VWA5A, VWA5B2, WASF3, WNK2, WSCD2, XKR9, ZCCHC18, ZDHHC22, ZFYVE28, ZG16, ZIC1, ZIC2, ZIC5, ZNF365, ZNF483, ZNF536, ZNF804A
